Paper: PMC11274365
Gene lists read by software from the paper's tables and supplementary files (Rummagene). Names were converted to human gene symbols, whatever the organism studied; row order is not kept.

Column: cells-13-01212.nxml-Table_1-Nearest_Gene
Genes (57): PLPP3, LRP5, CASZ1, IGFBP3, E2F7, PRLR, STXBP6, ZFAT, AKAP13, CMSS1, MAPK1, MACF1, VPS52, L3MBTL3, NUDT6, GIP, TSBP1, TREH, ADAMTS6, ADAMTS14, NOTCH4, FIS1, NADK, WDR70, MLST8, PITX2, BTNL2, MERTK, NTN1, CENPW, FOXD2, PABPC4, RBPJ, ATAD2B, CAMKMT, NDUFS4, C4A, RAB18, PMAIP1, MECOM, RPS6KC1, CEP120, TLE3, HLA-DQA1, DIS3L2, BOC, FERMT1, PHF20, ADAMTS3, IGF1, DCST1, RUNX2, NTAN1, HMGA2, VTI1A, CIART, PAQR5

Column: cells-13-01212.nxml-Table_2-Gene_Near_Gene
Genes (19): AKAP13, PHF20, L3MBTL3, MAPK1, NADK, FERMT1, CIART, C4A, ATAD2B, PABPC4, CAMKMT, NOTCH4, CEP120, NUDT6, IGFBP3, NTAN1, MLST8, MACF1, NDUFS4

Column: cells-13-01212.nxml-Table_3-Gene_Near_Gene
Genes (11): MACF1, AKAP13, CAMKMT, NTAN1, CIART, PHF20, NUDT6, NDUFS4, NADK, NOTCH4, PABPC4
